Paper: PMC12688267
Source: Rummagene, which extracts columns of genes from supplementary tables. Genes are given as human symbols even where the study used another organism, and not in the table's order.

Column: KVIR_16_2600142.nxml-Table_1-Gene
Genes (5): GPX4, IL6, NFE2L2, SLC7A11, ACTB
